Source: Rummagene, which extracts columns of genes from supplementary tables. Genes are given as human symbols even where the study used another organism, and not in the table's order.

Genes (17): DYM, PTK2, PLEC, ME2, MTRR, AGO2, SLC45A4, TMEM232, CDK8, NSUN2, FBXL17, CTIF, PARP4, SEMA5A, TRAPPC9, SMAD4, NRBP2
Column: 41467_2019_12651_MOESM4_ESM.xls-Sheet1-Unnamed_7
Caption: Supplementary Dataset 1

Paper: PMC6795808
